Paper: PMC12103559
Source: Rummagene, which extracts columns of genes from supplementary tables. Genes are given as human symbols even where the study used another organism, and not in the table's order.

Column: 41598_2025_3004_MOESM2_ESM.docx-1-qRT-PCR_sequence
Genes (10): DUSP1 DUSP10 DUSP11 DUSP12 DUSP16 DUSP18 DUSP22 DUSP23 DUSP3 DUSP8

Column: 41598_2025_3004_MOESM2_ESM.docx-5-Gene_id; 41598_2025_3004_MOESM2_ESM.docx-5-gene_name
Genes (7): ATF3 DUSP1 DUSP10 FLCN GBP1 PTPRR TNIP1
